Paper: PMC11527646
Source: Rummagene, which extracts columns of genes from supplementary tables. Genes are given as human symbols even where the study used another organism, and not in the table's order.

Column: Table2.pdf-0-Unnamed_1
Genes (21): ADORA2A, ADRA1B, ADRA2C, ADRB2, AVPR1A, CHRM1, CHRM2, CNR1, DRD1, DRD2, HRH1, HRH3, HTR1B, HTR2A, HTR2B, HTR2C, MRGPRX1, MRGPRX2, OPRK1, OPRM1, TACR1
